Paper: PMC8133377
Gene lists read by software from the paper's tables and supplementary files (Rummagene). Names were converted to human gene symbols, whatever the organism studied; row order is not kept.

Column: v1.xml-Table_1-Unnamed_0
Genes (6): CILP2 DCN DPT EMILIN1 EMILIN2 LTBP4
